Source: Rummagene, which extracts columns of genes from supplementary tables. Genes are given as human symbols even where the study used another organism, and not in the table's order.

Genes (1285): AACS, AANAT, ABCE1, ABCF2, ABI1, ACAA1, ACACA, ACBD5, ACE, ACTB, ACTC1, ACTG1, ACTN1, ACTN2, ACTN4, ACVR1, ACYP1, ADA, ADCK1, ADH1A, ADPRS, ADRB1, ADRM1, AFAP1, AGO2, AGO3, AGO4, AGRN, AGTR1, AKT1, AKT3, AKTIP, ALCAM, ALG6, ALX1, ALYREF, AMER2, AMPH, ANAPC10, ANAPC16, ANAPC5, ANKH, ANXA5, ANXA6, AP1B1, AP1G1, AP1M1, AP2M1, AP3M1, AP3M2, AP3S1, APBA2, APMAP, ARC, ARCN1, ARF1, ARF3, ARF4, ARF5, ARF6, ARL1, ARL3, ARL4A, ARL4C, ARL6IP5, ARL8A, ARL8B, ARMC1, ARPC2, ARPC5, ASB7, ASCC3, ASH2L, ASIC1, ASNS, ASTL, ATF7IP, ATG4A, ATG4B, ATG7, ATOSA, ATP6V0A1, ATP9A, ATRX, ATXN3, AXIN1, BAG5, BAP1, BASP1, BAZ2B, BCL6, BCO1, BDNF, BECN1, BFSP1, BIN2, BLM, BLMH, BMAL1, BMAL2, BMI1, BMP2, BMP4, BOK, BRAF, BRD7, BSDC1, BTBD2, BTBD9, BTF3, BTG1, BTK, BTRC, BUB3, C1QL3, C21orf91, CAB39, CABP7, CALB1, CALB2, CALD1, CAND1, CANX, CAPZB, CASP2, CASP6, CASQ2, CAV1, CBFA2T3, CBLN1, CBX1, CBX3, CCN1, CCN3, CCN6, CCNA2, CCNB3, CCNC, CCND1, CCND2, CCNE1, CCNL1, CCNY, CCPG1, CCT6A, CCZ1, CD28, CDC27, CDC37, CDC42, CDC73, CDH11, CDHR1, CDK1, CDK14, CDK17, CDK8, CDK9, CDR2, CDV3, CDX1, CEBPB, CELF1, CELF2, CELF4, CENPI, CENPL, CENPM, CENPW, CEP20, CEPT1, CERT1, CETN3, CHAC2, CHAF1A, CHAF1B, CHD1, CHD7, CHIC2, CHMP6, CHMP7, CHP1, CHST3, CIP2A, CIRBP, CIRSR, CISH, CKS1B, CLCN3, CLOCK, CLP1, CLVS2, CNBP, CNGA1, CNGA3, CNIH1, CNIH2, CNMD, CNN1, CNOT1, CNOT2, CNOT6, CNOT7, CNOT8, CNR1, CNTN1, CNTN2, CNTN5, COCH, COPA, COPB1, COPE, COPS4, COPS5, COQ5, CPLX2, CPNE4, CPSF2, CPSF3, CPSF4, CRBN, CREB1, CREG1, CRHR1, CRIM1, CRK, CRY1, CRY2, CRYAA, CRYAB, CSK, CSN2, CSNK2B, CSRP1, CSRP2, CSTF3, CTBP1, CTCF, CTSV, CUL1, CUL2, CUL3, CUL5, CWC22, CXCL8, CYB5A, CYRIA, CYRIB, DAAM1, DAAM2, DACH1, DAD1, DBR1, DCAF7, DCK, DCLK1, DCLK2, DCT, DCTN5, DCX, DDB1, DDB2, DDOST, DDX1, DDX10, DDX55, DDX6, DEGS1, DENR, DESI2, DET1, DGCR6, DHFR, DHX30, DIP2C, DISP3, DKC1, DKK3, DLX5, DMBX1, DMC1, DMD, DMRT1, DNM2, DOCK3, DOCK7, DOHH, DOK6, DPH1, DPH2, DR1, DRG1, DRG2, DSCAM, DTD2, DTL, DUS4L, DYM, DYRK2, EAF2, EBF1, EBF2, EBF3, EDC3, EDF1, EDNRB, EED, EEF1B2, EEF2, EFHC2, EFNA2, EFNA5, EFNB1, EHD3, EIF1, EIF2A, EIF3D, EIF3E, EIF3H, EIF3I, EIF3J, EIF3L, EIF3M, ELAVL1, ELMO2, ELOC, ELOF1, ELP3, EMC1, EMC2, EMC3, EMX2, ENC1, ENSA, EOGT, EPHA3, EPHA4, EPHA5, EPHA7, EPHB1, EPHB2, EPHB3, EPYC, ERCC3, ERG, ERH, ERP29, ESR1, ESRP2, ETS2, EXOC8, EXT1, EYA1, EZH2, FABP5, FABP7, FARP1, FAS, FBLN1, FBLN5, FBXL7, FBXO3, FBXO8, FBXW11, FDPS, FDX1, FEM1B, FEN1, FGF1, FGF12, FGF13, FGF14, FGF2, FGF4, FGF8, FGFR1, FGFR2, FGFR3, FIGN, FLRT3, FMN1, FMOD, FN1, FNIP1, FOS, FOSL2, FOXG1, FOXP1, FOXP2, FRZB, FST, FTCD, FUBP1, FUS, FYN, FZD1, FZD10, FZD2, FZD3, FZD4, FZD7, FZR1, GATA2, GATA3, GATA4, GATA5, GATA6, GCH1, GCSH, GDPD5, GET3, GET4, GFPT1, GFRA1, GFRA2, GFRA4, GHR, GID8, GLDC, GLRA2, GLRB, GLYR1, GNA11, GNAI1, GNAI2, GNAI3, GNAQ, GNAT1, GPAT3, GPAT4, GPC1, GPC6, GRB2, GREM1, GRIA3, GRIA4, GRID2, GRIK2, GRP, GSC, GSKIP, GSTA2, GSTT1, GTF2B, H2AJ, H2AZ1, H2AZ2, HACD3, HACE1, HAGH, HAGHL, HAND1, HBB, HBE1, HBEGF, HCCS, HDAC1, HDAC2, HDAC4, HDX, HEBP1, HHEX, HIC1, HIF1A, HIRA, HMCES, HMGB1, HMGB2, HMGB3, HMOX1, HMX1, HMX3, HNF1A, HNRNPK, HNRNPL, HNRNPR, HOOK1, HOOK3, HPRT1, HSF2, HSPA1A, HSPA9, HSPB1, HVCN1, HYOU1, ID2, IFNG, IGF1, IGF2, IGFBP2, IHH, IKZF1, IKZF5, IL10, IL18, ILF2, ILK, ILRUN, IMPG1, ING3, ING4, INHA, INHBA, INHBB, INIP, INTS10, INTS11, INTS7, INTS9, INVS, IPO13, IPO7, IREB2, IRF2, IRF8, IRX4, ISL1, ISL2, ISOC1, ITM2B, ITPA, ITPK1, JAK2, JAZF1, JMJD4, JMJD6, JUND, KAT7, KCMF1, KCNA2, KCNB2, KCNC1, KCND3, KCNG2, KCNH5, KCNH6, KCNJ2, KCNJ3, KCNK9, KCNT1, KCTD1, KCTD6, KCTD9, KDM1A, KDM3A, KDM5B, KERA, KHDC4, KIF1B, KIF3A, KIF4A, KIF5B, KIF5C, KIFBP, KIT, KITLG, KLC1, KLHL7, KTN1, LAMP2, LBR, LCAT, LCK, LDAH, LDB1, LDB2, LDHA, LDHB, LETM1, LFNG, LHX1, LHX3, LHX9, LIMK1, LIMK2, LIMS1, LIN7A, LIN7C, LIX1, LLPH, LMBR1, LMBRD1, LMF2, LMNA, LMNB2, LMO1, LMO2, LMO3, LMO4, LMOD2, LMX1B, LOXL2, LPAR1, LPP, LRP1, LRP8, LSM2, LSM3, LSM8, LTN1, LUC7L, LY6E, LZIC, MAEA, MAF, MAFA, MAFB, MAFF, MAFK, MAGI3, MAGT1, MAP6, MAP7, MAPKAP1, MARF1, MATN1, MAX, MBNL1, MCM3, MCM8, MCMBP, MCTS1, MDGA1, MEAF6, MEAK7, MED10, MED17, MED20, MED22, MED23, MED24, MEF2C, MEIS1, MEIS2, MEMO1, MEOX2, MESD, MGP, MIB1, MIB2, MICU1, MIER1, MIF, MIS12, MIXL1, MKLN1, MLEC, MLST8, MMP16, MMP2, MOB1A, MOB1B, MOB3B, MOB4, MON1A, MOS, MOXD1, MPPE1, MSGN1, MSH2, MSH6, MSI2, MSTN, MSX2, MTMR8, MTOR, MTPN, MTREX, MUC5B, MUC6, MUSK, MXRA8, MYB, MYC, MYD88, MYF5, MYF6, MYG1, MYH10, MYH11, MYH9, MYL6, MYLK, MYO1C, MYO1G, MYO5A, MYO6, MYOD1, MYOG, MZT1, N4BP3, NAA15, NAA20, NAA35, NAA50, NALCN, NATD1, NBEA, NBL1, NCALD, NCAM1, NCBP1, NCBP2, NCBP3, NCDN, NCKAP1L, NCS1, NDC80, NDE1, NDEL1, NEFL, NEFM, NEGR1, NEO1, NET1, NF1, NFASC, NFIB, NFIC, NFIL3, NFIX, NFKB1, NFKBIA, NFYA, NFYB, NFYC, NGF, NLGN1, NLK, NOC4L, NOS2, NOVA1, NPAS2, NPM1, NPY, NPY2R, NR2E1, NR5A2, NRF1, NRP1, NSA2, NSG1, NSUN2, NT5C3A, NTF3, NTRK1, NTRK2, NUBP2, NUDC, NUDT16L1, NUDT21, NUF2, NUTF2, NXPH1, NXT2, OAF, OCLN, OGT, OLA1, OLFM1, OLFM3, OLIG2, OPCML, OPRM1, OPTN, ORAI2, OSTC, OSTF1, OTC, OTOR, OTP, OTUB1, OTX2, P2RY1, P3H1, P3H2, P4HB, PAAF1, PABPC1, PAFAH1B1, PALD1, PALM, PALS2, PAN2, PANK1, PANK3, PARK7, PARP1, PARVA, PAX3, PAX6, PAX7, PAX9, PBRM1, PBX1, PBX3, PCDH9, PCLO, PCNA, PDE4D, PDE6C, PDE6D, PDGFC, PDIA3, PDS5A, PDS5B, PELI1, PELI2, PELO, PEPE, PER2, PEX5, PGAM1, PGP, PHAX, PHB1, PHB2, PHF5A, PHTF2, PIAS1, PIGM, PIM3, PIN4, PITX2, PITX3, PLAG1, PLOD1, PNO1, POFUT3, POFUT4, POLR2B, POLR2C, POLR2D, POLR3A, POLR3B, POMC, PON2, PPIB, PPIG, PPIL3, PPM1L, PPP1CA, PPP1CB, PPP1R12A, PPP2R1A, PPP4R2, PPP6R3, PRDX1, PRDX6, PRG4, PRKDC, PRL, PROX1, PRPF19, PRPF3, PRPH2, PRPS1, PRPS2, PRRC1, PRRX1, PRRX2, PRSS3, PRTG, PSMD1, PSMD2, PSMD7, PSME3, PSPC1, PTBP2, PTEN, PTK2, PTK7, PTN, PTPRG, PTPRT, PTPRU, PUF60, PUM1, QKI, QTMAN, RAB10, RAB14, RAB18, RAB1A, RAB21, RAB2A, RAB30, RAB35, RAB3A, RAB3C, RAB4A, RAB5A, RAB5B, RAB6A, RAB6B, RAB7A, RAB8A, RAB8B, RAC1, RAC2, RAC3, RACK1, RAD51, RAD52, RAF1, RAG1, RAG2, RALA, RALB, RALYL, RAP1A, RAP1B, RAP2A, RAP2B, RAP2C, RAPSN, RARA, RARB, RB1, RBBP4, RBBP7, RBM17, RBM22, RBM24, RBM38, RBM39, RBM8A, RBPJ, RBX1, RCAN3, RCOR1, REL, RELB, RELL1, RELN, RER1, RERG, REV1, RFC2, RFNG, RFTN1, RGMA, RGS11, RGS17, RGS20, RGS4, RGS7, RHCG, RHOA, RHOB, RHOC, RHOQ, RHOT2, RIC8A, RLBP1, RND3, RNF11, RNF13, RNF20, RNF24, RNF41, ROBO1, ROBO2, ROMO1, RORA, RORB, RP2, RP9, RPAP3, RPE65, RRAGA, RRAS2, RREB1, RSRC2, RTCB, RTF1, RUNX1T1, RXRA, RXRG, RYBP, S100A6, SAP18, SAR1A, SAR1B, SAT1, SBDS, SCAI, SCIN, SCP2, SDHA, SDHB, SDK1, SDK2, SEC13, SEC62, SEM1, SEPTIN7, SET, SETD3, SETD6, SF3A2, SF3A3, SF3B1, SF3B3, SF3B5, SF3B6, SFRP1, SFRP2, SGCE, SGK1, SGMS1, SHH, SHOC2, SIAH1, SIK2, SIX3, SIX6, SKI, SKIC8, SLC24A1, SLC24A2, SLC30A5, SLC30A6, SLC30A7, SLC37A3, SLC46A1, SLC66A1, SLU7, SMAD1, SMAD2, SMAD3, SMAD5, SMAD6, SMARCB1, SMC3, SMC5, SMNDC1, SMO, SMU1, SMYD2, SMYD5, SNRK, SNRPD1, SNRPD2, SNRPD3, SNW1, SNX12, SNX6, SOBP, SOCS3, SORBS3, SOX1, SOX10, SOX14, SOX2, SOX21, SOX5, SOX8, SOX9, SP3, SP8, SPAG1, SPAST, SPECC1L, SPON1, SPOP, SPPL3, SPSB1, SPTBN1, SPTLC2, SRC, SRF, SRP54, SRRM1, SRSF1, SRSF2, SRSF3, SRSF5, SRSF7, SS18, SSBP2, SSPN, SSRP1, SSU72, ST6GAL2, ST7, ST7L, STAG1, STAM2, STAR, STAT3, STEEP1, STK10, STK3, STK38, STK4, STK40, STMN2, STMN3, STRAP, STRBP, STUB1, STX1B, STX6, SULF1, SUMO1, SUMO2, SUMO3, SUOX, SUPT4H1, SUPT5H, SUPV3L1, SURF1, SURF4, SYT1, SZRD1, TAF2, TAF3, TAFA1, TAL1, TAOK1, TAOK3, TAPT1, TBCA, TBCD, TBCK, TBL1X, TBP, TBR1, TBX5, TBXT, TDRD3, TECTB, TEF, TEN1, TENM2, TES, TESC, TEX10, TFCP2, TFEC, TGFB2, TGFB3, TGM2, THBS2, THOC3, THOC5, THY1, THYN1, TIAL1, TIMP2, TLCD1, TLE1, TLE3, TLE4, TLE5, TLK1, TLL1, TLN1, TLN2, TLX1, TLX3, TMCO1, TMLHE, TNKS, TNNC1, TNNC2, TNNI2, TNNI3, TNNT2, TNNT3, TNPO1, TNPO2, TNS3, TOMM20, TOP2A, TOP2B, TPH1, TPM1, TPRA1, TPST2, TPT1, TRA2B, TRAF3, TRHR, TRIB2, TRIM2, TRMT11, TRMU, TRPC7, TRPV4, TRRAP, TSKU, TTC27, TTC7B, TUBGCP4, TWF2, TWNK, TWSG1, TYRO3, TYRP1, TYW5, U2AF2, U2SURP, UBA5, UBAC1, UBAC2, UBB, UBE2A, UBE2B, UBE2F, UBE2H, UBE2K, UBE2N, UBL3, UBR5, UCHL5, UFD1, UFL1, UFM1, UGDH, ULK3, UNC5C, UPF1, USP9X, UTP15, UTP25, VAC14, VAMP7, VAV2, VAX1, VDAC1, VDR, VEGFA, VIP, VIPR1, VMO1, VPS29, VPS35, VPS50, VPS51, VPS53, VSIG1, VSX2, VWC2L, WASHC1, WBP4, WDCP, WDR1, WDR20, WDR24, WDR45B, WDR48, WDR5, WDR59, WDR82, WDR91, WIPI2, WLS, WNT1, WNT2B, WNT3, WNT3A, WNT4, WNT7B, WNT9A, WT1, WTIP, WWOX, XDH, XIRP1, XKR4, XPO1, XPO4, XRCC6, XRN2, YPEL2, YPEL5, ZC4H2, ZEB1, ZFHX4, ZIC1, ZMAT2, ZMIZ1, ZP3
Column: 41598_2024_70018_MOESM1_ESM.xlsx-D3-Unnamed_1

Genes (480): A4GNT, ABCB8, ABHD1, ABRAXAS2, ACTR10, ADAMTS4, ADGRG3, ADK, ADM, AGBL1, AHNAK2, AIPL1, AK3, ALG5, ANKMY1, ANKRD26, ANKRD27, ANKRD31, ANKRD39, ANKRD42, ANKRD49, ANKRD66, ANP32B, AP3S1, APBB1, APOA2, APOC3, APRT, AQP10, ARFRP1, ARHGAP39, ARHGEF26, ARID1A, ARL1, ARL13A, ARL9, ART4, ASCC1, ATAD2, ATG101, ATG12, ATP5MF, ATXN10, AVEN, AVPI1, B4GALT3, B9D1, B9D2, BACE2, BAZ2A, BBLN, BCAP29, BCAR1, BCDIN3D, BCKDK, BLOC1S1, BLOC1S6, BNIP3, BRD4, BSG, BTC, BTF3, C12orf43, C14orf132, C16orf89, C1QL1, C1QTNF9B, C2CD3, C2orf69, C3, CA12, CABYR, CADM2, CALML3, CARD8, CARMIL3, CASP8, CATIP, CATSPERE, CCDC169, CCDC57, CCL26, CCS, CCSAP, CD247, CD34, CDC25A, CDC37, CDH15, CDIN1, CDK6, CFAP184, CHL1, CHRNG, CHURC1, CKLF, CLEC19A, CLK1, CLNK, CLPTM1L, CLU, CNOT2, COG6, CORO1B, COX11, COX15, COXFA4, CPNE9, CRABP2, CRTC1, CRYAA, CSF2, CTHRC1, CTXN3, CWC27, CYB5B, CYP27C1, DCAF15, DCST2, DDX23, DEK, DHRS13, DHRS3, DLK1, DMRT1, DMRTB1, DNA2, DNAJC1, DNAJC25, DNMT1, DOK3, DPF2, DPM1, DYNLRB2, DZIP1, E2F8, ECH1, ECSCR, EDIL3, EEF1E1, EEF2KMT, EEPD1, EFCAB12, EFCAB7, EGLN1, EMG1, ERH, ESYT1, EXOSC5, FADS6, FAM221A, FAM81B, FASLG, FAXDC2, FBXO48, FGF20, FGF22, FKBP11, FKBP1A, FLOT2, FNTB, FOXG1, G6PC1, GABPB2, GADD45GIP1, GATA6, GHDC, GIPC1, GIPC2, GLIS3, GMPS, GNB1L, GNPDA2, GOLGA7B, GPR19, GRK4, GSC, GSG1L, GUCA2B, H4C4, HACL2, HAUS8, HCN4, HES5, HEXD, HGH1, HMGA1, HMX2, HP1BP3, HSD17B2, HSDL2, HSPB2, IDH3A, IDI2, IGFN1, IL17RD, IL18BP, IL1B, IL2, IL26, IL3, IL4, IL5RA, IL9R, INHBA, IQUB, IRF1, ITIH6, KAT5, KAZN, KCNC1, KCNK16, KDM4C, KIF20B, KLF13, KNDC1, LAMTOR1, LARP4B, LDB3, LIG1, LIN28A, LIN7A, LPO, LRRC74A, LSG1, LSM7, LYPD6B, LYSMD1, MAOA, MAP3K7CL, MAPK8IP3, MARCHF7, MARCKSL1, MARVELD1, MBLAC2, MBTPS2, MCHR2, MCM3AP, MCMBP, MCRIP1, MED20, METTL21C, METTL23, MFRP, MISO1, MKRN2OS, MKX, MMD2, MNS1, MPZL3, MRI1, MRPS11, MRPS24, MTG1, MUC16, MUC4, MXD1, MYL11, MYOM1, NAA40, NACC2, NALF2, NCBP2, NDFIP2, NDUFA7, NEB, NEFL, NFIB, NFKBIB, NINJ2, NIT1, NME1, NME2, NOP53, NPC1, NPM3, NPTN, NRCAM, NSMCE3, NTMT2, NUDT16L1, NXF1, NXPH3, OCSTAMP, OLAH, OLFM2, OPRL1, OTUB1, P2RX6, PAF1, PAICS, PAPSS1, PARP3, PARP6, PAX9, PBDC1, PCBD2, PCGF1, PDCD2L, PDE6G, PDLIM1, PDLIM5, PEBP4, PEX11B, PGF, PHB2, PIH1D2, PINX1, PLCE1, PLD3, PMM2, PNP, POLR3H, PPP1R14D, PPP1R7, PPT1, PRKACB, PRKCZ, PRRG4, PSMB4, PTEN, PTGER2, PTGES, PTK7, PTRHD1, RAB44, RAD51AP1, RAD51C, RADIL, RAI14, RANBP10, RBM8A, RCN1, RCOR3, REC114, RGS21, RGS9, RHOQ, RIOX2, RNASEK, ROBO4, ROMO1, RPGR, RPL36A, RPS23, RPS3, RSPH1, RTEL1, RUFY2, RUNX2, RUNX3, S100A4, SAP18, SAXO2, SCARF2, SCG5, SCN4B, SDHAF4, SEPTIN14, SERTAD2, SETX, SFXN3, SGK2, SH2B3, SH3BGRL3, SH3RF3, SIN3B, SLC17A9, SLC25A51, SLC30A3, SLC31A1, SLC33A1, SLC35F2, SLC44A1, SLC5A5, SLC67A1, SLC6A8, SLC9A9, SLURP1, SLX9, SMIM20, SNAI1, SNAPC1, SNRNP25, SNRPD2, SNX10, SNX24, SOX10, SPACA1, SPAG5, SPCS2, SPEF2, SRR, SSH3, STAT2, STAT6, STOML1, STX3, SULT6B1, SUSD2, SVBP, SYNDIG1, SYTL1, SYTL2, TAF8, TAMALIN, TARBP2, TDRD3, TEAD4, TERF2IP, TESPA1, TEX47, TFRC, TGFB1, THY1, TIMM21, TIMM23B, TLCD2, TLX2, TM7SF3, TMBIM1, TMCO6, TMEM154, TMEM167B, TMEM170A, TMEM244, TMEM86A, TMLHE, TNFRSF1B, TNFRSF9, TNIP2, TNMD, TNS2, TOMM40L, TOR2A, TP53, TP53I3, TPPP2, TRADD, TRDN, TRIM28, TRIM36, TRIT1, TRNT1, TSEN15, TSEN2, TSN, TTC16, TUBB3, TWIST1, UBAP2L, UBE2M, UBTD1, UFC1, UNC119B, UNC50, UPK1B, UPK3B, UQCRQ, USP39, VEGFA, VLDLR, VOPP1, VPS37C, VSIG8, VTI1B, VWCE, WDR70, WNT5A, WRNIP1, XK, XNDC1N, YBEY, ZBTB7B, ZCCHC17, ZDHHC16, ZDHHC23, ZNF385A, ZNF704, ZNHIT6
Column: 41598_2024_70018_MOESM1_ESM.xlsx-D15-Unnamed_8

Genes (315): ACBD7, ADGRL4, ADI1, AFG2A, AGRP, AKAP8, ALK, ANO4, AP1S2, ARF1, ARF4, ARFGAP1, ARHGAP23, ARL3, AS3MT, ASIC3, ATP5PB, ATP6V1F, ATXN7L3, AZIN2, B4GALNT1, BAK1, BCAP31, BCL2, BEST2, BICDL1, BMF, BRDT, C1QBP, CAB39L, CAP1, CAPS2, CASQ1, CBX3, CCDC107, CCDC137, CCDC142, CCDC148, CCDC33, CD164L2, CD320, CD99L2, CDC42SE1, CDHR4, CENPW, CFAP210, CGREF1, CIAO2A, CKAP2L, CLPB, CNGA4, CNP, CNPY3, CP, CRLF1, CRYM, CTSS, DAPK3, DCAF17, DCPH1, DDB2, DDX31, DISC1, DRC9, DYRK2, ECHS1, ECSIT, EIF1AD, EIF4E, EIF4E1B, ELMOD3, ELOVL6, EPCAM, ERICH3, EVL, EXOSC4, FAIM, FAM120B, FBXO3, FBXW10B, FILIP1, FLVCR2, FSD1, FSIP1, GCK, GDF6, GET3, GFOD1, GGCT, GGT5, GHSR, GKAP1, GLUL, GMPR, GNAL, GNG7, GPC5, GPR176, GPR37L1, GRAMD1B, GRIPAP1, GRK5, GSC2, GSDMA, GSE1, GSKIP, GTF3C2, GTF3C4, HARBI1, HAT1, HCN1, HDHD3, HOOK2, IL12RB1, IL22RA2, IL2RB, ILDR2, ILF2, IQCK, ISL2, ISM1, JAM2, KCNIP4, KCNK17, KCTD17, KEL, KIAA1328, KLHL36, KMT5A, KXD1, KYAT3, LAMTOR4, LAPTM4B, LAT2, LCORL, LEKR1, LGI1, LHX4, LMO1, LRIF1, LRRC14, LRRC25, LRWD1, LYRM1, MAPK8IP2, MATCAP1, MCUR1, MED11, MEP1A, MEPCE, MFAP2, MLH3, MLYCD, MORN5, MPV17, MRPL1, MRPS2, MRPS31, MSANTD2, MSH4, MTX3, N4BP2L2, N4BP3, NAB2, NAV1, NDUFAF3, NDUFAF7, NDUFB4, NDUFC1, NEBL, NECTIN1, NETO1, NEU2, NFAM1, NFIC, NIPSNAP1, NKIRAS1, NKTR, NKX2-8, NME9, NOBOX, NOCT, NPAS3, NPTXR, NUBP1, NUDT15, NUDT9, P4HA2, PAPOLG, PARP14, PCGF2, PDE11A, PDF, PDGFA, PDIA5, PDLIM7, PDYN, PDZK1IP1, PEAK3, PHF21B, PHRF1, PHYHIPL, PLAC9, PLCH2, PLOD2, PLPP6, PMFBP1, POLL, POU1F1, PRKAR2B, PRR5L, PTMA, PTPN23, PTPRB, PTPRT, QTRT1, RAB37, RAB38, RAB5B, RALGDS, RALYL, RBFOX3, RCOR3, REX1BD, RGMA, RIC3, RIMS3, RIPK1, RNF38, RPS8, RRAGD, RUSC1, SARAF, SEBOX, SELENOT, SEMA3B, SEPTIN3, SFT2D2, SFTPB, SH3BP1, SH3BP5L, SHE, SHLD1, SIRT4, SLC16A12, SLC22A31, SLC25A44, SLC25A47, SLC27A3, SLC35A2, SLC51B, SLC5A8, SMIM29, SNX11, SOCS2, SON, SORBS1, SPAG8, SPEF1, SPRTN, STK39, STX2, STYXL1, SUCLG1, SURF4, SUSD3, SYVN1, TAC1, TAFA5, TBXAS1, TDRKH, TEN1, TEX55, TEX9, TFAM, TFEC, TFPT, TGFBR2, TGIF2, TIMM50, TIPE3, TMBIM1, TMC1, TMEM109, TMEM114, TMEM116, TMEM127, TMEM161A, TMEM233, TMEM40, TMEM45B, TMEM61, TNFAIP6, TNFSF10, TP53RK, TPH1, TRIQK, TRIR, TSC22D2, TSFM, TTC31, TTLL4, VPS29, VSIG4, WDR13, WDR36, WDR83, WDR83OS, WHR1, WNT9B, ZBTB8B, ZDHHC18, ZNF407, ZNF513, ZPBP2
Column: 41598_2024_70018_MOESM1_ESM.xlsx-D17-Unnamed_10

Genes (408): A4GALT, ACKR1, ACTB, ADO, ADRA2A, ADRA2C, ADRB1, ADRB2, AGTR1, AGTR2, AHDC1, AJM1, AMER1, AMER2, AMIGO1, AMIGO2, ANKRD34B, ANKRD34C, ANKRD9, APLNR, APOF, ARC, ARF6, ARL14, ARL4A, ARL4C, ASCL1, ASCL2, ASCL4, ATOH1, B3GALNT1, B3GALT1, B3GALT6, B3GNT2, B3GNT9, BASP1, BBS10, BBS12, BDNF, BHLHA15, BHLHA9, BHLHE22, BHLHE23, BTBD18, C2CD4C, CAPZA3, CBY2, CCDC177, CCDC71, CCDC71L, CD14, CD93, CDC42EP3, CDC42EP4, CDK5R1, CDK5R2, CEBPA, CEBPB, CEBPD, CEBPG, CEND1, CGGBP1, CH25H, CHAMP1, CHRM2, CHRM3, CHRM5, CHST1, CHST4, CHST7, CITED4, CLDN14, CLDN2, CLDN23, CLDN25, CLDN3, CLDN5, CLEC14A, CMKLR2, CREBZF, CXXC4, CXXC5, DIRAS1, DNAJB8, DNAJC28, DNAJC30, DOLK, DRD1, DRD5, DSEL, DUSP14, DYNLT4, ELFN1, ELFN2, ESPNL, EXOSC6, FAHD1, FAM110B, FAM181A, FAM181B, FAM187A, FAM43A, FAM43B, FANCD2OS, FANCF, FBXL14, FEM1A, FEN1, FGFBP2, FIBIN, FIGN, FIGNL1, FIGNL2, FJX1, FLRT2, FLRT3, FNDC10, FOXB1, FOXB2, FOXC2, FOXD1, FOXD2, FOXD3, FOXE3, FOXG1, FOXL2, FOXQ1, FRAT2, FUT7, FZD1, FZD10, FZD2, FZD5, FZD7, FZD9, GCNT1, GCNT3, GDPGP1, GEMIN4, GJA1, GJA3, GJA5, GJA8, GJA9, GJB1, GJB3, GJC1, GJC2, GP1BA, GP5, GPR119, GPR12, GPR135, GPR15, GPR160, GPR174, GPR20, GPR22, GPR27, GPR55, GPR6, GPR61, GPR63, GPR65, GPR68, GPR88, GPRIN3, GREM2, HEXIM1, HIC1, HIC2, HPDL, HS3ST1, HSPA2, HSPB3, HSPB9, HTR1A, HTR1B, HTR1E, HTR1F, HYAL3, IER5, IER5L, IMP3, INKA2, INSM1, IRF2BPL, IRS1, IRS2, KBTBD11, KBTBD13, KBTBD3, KCNA1, KCNA2, KCNA4, KCNE1, KCNE2, KCNE4, KCNJ1, KCNJ10, KCNJ11, KCNJ16, KCNJ2, KCTD12, KCTD14, KIAA0040, KIF2B, KLHDC7A, KLHL34, KTI12, LIG4, LINGO1, LINGO3, LPAR4, LPAR5, LRATD2, LRG1, LRRC10, LRRC30, LRRC3B, LRRC3C, LRRC4C, LRRC8D, LRRN1, LRRN2, LRRN3, MAF, MAFA, MAFB, MAFG, MAP10, MC2R, MC3R, MC4R, MGAT2, MGAT3, MIS12, MLLT11, MOS, MPEG1, MRPL41, MRPL57, MSGN1, NANOS1, NEUROD1, NEUROD2, NEUROD4, NEUROD6, NEUROG1, NFIL3, NHLH2, NHLRC1, NHLRC4, NOG, NPBWR1, NPBWR2, NPY4R2, NRARP, NRIP1, NYX, OLIG2, OLIG3, P2RY1, P2RY4, P2RY6, PAQR7, PARS2, PCDH9, PFN3, PGAP4, PHETA1, PHETA2, PHLDA1, PHOSPHO2, PIGC, PIGM, PIGW, PKDREJ, POMGNT2, POU3F1, POU3F2, POU3F3, POU3F4, PPP1R3D, PPP1R3G, PRLHR, PROB1, PRR7, PRSS23, PURA, PURB, PURG, RAB9B, RAG1, RAI2, RAP2B, RASSF10, RASSF9, RBM12B, RBM15, RBM15B, RGS9BP, RHOB, RHOG, RHOH, RIOX1, RMI1, RNF208, RNF26, RPP25, RPP38, RPRM, RPRML, RRS1, RXFP3, S1PR1, S1PR3, S1PR4, SCG2, SDR42E1, SELPLG, SENP8, SF3B5, SFN, SFT2D3, SKIDA1, SLC18A3, SLITRK1, SLITRK2, SLITRK3, SLITRK4, SLITRK5, SLITRK6, SMIM12, SMIM33, SNAPC3, SOCS1, SOCS3, SOCS4, SOCS6, SOD3, SOWAHA, SOX1, SOX11, SOX12, SOX14, SOX21, SOX4, SP7, SP9, SPRY1, SPRY3, SPRY4, SSTR1, SSTR2, SSTR3, SSTR4, SSTR5, STBD1, SURF4, SYCN, TAL2, TBCC, TCIM, TCTA, TDRD15, TENT5C, THBD, THNSL1, TICAM1, TIPE1, TLNRD1, TLR7, TMEM119, TMEM121, TMEM125, TMEM140, TMEM158, TMEM177, TMEM200C, TMEM215, TMEM250, TMEM271, TMEM74, TOB1, TOB2, TPBGL, TRIL, TRIM59, TRMT10C, TSC22D1, TSSC4, TUSC1, UCN3, UTP3, VRTN, WDR89, XCR1, ZBED4, ZBTB1, ZBTB26, ZBTB39, ZBTB6, ZC3H10, ZHX1, ZHX2, ZNF518B, ZSWIM1
Column: 41598_2024_70018_MOESM1_ESM.xlsx-D19-Unnamed_10

Paper: PMC11341709
